Paper: PMC3093683
Gene lists read by software from the paper's tables and supplementary files (Rummagene). Names were converted to human gene symbols, whatever the organism studied; row order is not kept.

Column: ml200002a_si_002.xls-1_2_4-triazole-benzyl-urea-Structure
Caption: ml200002a_si_002.xls
Genes (321): AAK1 ABL1 ABL2 ACVR1 ACVR1B ACVR2A ACVR2B ACVRL1 AKT1 AKT2 AKT3 ALK ANKK1 AURKA AURKB AURKC AXL BLK BMP2K BMPR1A BMPR1B BMPR2 BMX BRAF BRSK1 BRSK2 BTK CAMK1 CAMK1D CAMK1G CAMK2A CAMK2B CAMK2D CAMK2G CAMK4 CAMKK1 CAMKK2 CDC42BPA CDC42BPB CDC42BPG CDK11A CDK11B CDK14 CDK15 CDK16 CDK17 CDK18 CDK2 CDK3 CDK5 CDK7 CDK8 CDK9 CDKL2 CDKL3 CDKL5 CHEK1 CHEK2 CHUK CILK1 CIT CLK1 CLK2 CLK3 CLK4 COQ8A COQ8B CSF1R CSK CSNK1A1L CSNK1D CSNK1E CSNK1G1 CSNK1G2 CSNK1G3 CSNK2A1 CSNK2A2 DAPK1 DAPK2 DAPK3 DCLK1 DCLK2 DCLK3 DDR1 DDR2 DMPK DYRK1A DYRK1B DYRK2 EGFR EIF2AK2 EPHA1 EPHA2 EPHA3 EPHA4 EPHA5 EPHA6 EPHA7 EPHA8 EPHB1 EPHB2 EPHB3 EPHB4 EPHB6 ERBB2 ERBB3 ERBB4 ERN1 FER FES FGFR1 FGFR2 FGFR3 FGFR4 FGR FLT1 FLT3 FLT4 FRK FYN GAK GRK1 GRK4 GRK7 GSK3A GSK3B HCK HIPK1 HIPK2 HIPK3 HIPK4 HUNK IGF1R IKBKB IKBKE INSR INSRR IRAK1 IRAK3 ITK KDR KIT LATS1 LATS2 LCK LIMK1 LIMK2 LTK LYN MAK MAP2K1 MAP2K2 MAP2K3 MAP2K4 MAP2K6 MAP3K1 MAP3K10 MAP3K11 MAP3K13 MAP3K15 MAP3K19 MAP3K2 MAP3K20 MAP3K3 MAP3K4 MAP3K5 MAP3K6 MAP3K9 MAP4K1 MAP4K2 MAP4K3 MAP4K4 MAP4K5 MAPK1 MAPK10 MAPK15 MAPK3 MAPK7 MAPK8 MAPK9 MAPKAPK2 MAPKAPK5 MARK1 MARK2 MARK3 MARK4 MAST1 MATK MELK MERTK MET MINK1 MKNK1 MKNK2 MST1 MST1R MUSK MYLK MYLK2 MYLK4 MYO3A MYO3B NEK1 NEK2 NEK5 NEK6 NEK7 NEK9 NIM1K NLK NTRK1 NTRK2 NTRK3 NUAK1 NUAK2 OSR1 PAK1 PAK2 PAK3 PAK4 PAK5 PAK6 PDGFRA PDGFRB PDPK1 PHKG1 PHKG2 PI4KB PIK3C2B PIK3C2G PIK3CA PIK3CB PIK3CD PIK3CG PIM1 PIM2 PIM3 PIP4K2B PIP5K1A PKMYT1 PKN1 PKN2 PLK1 PLK2 PLK3 PLK4 PRKCD PRKCE PRKCH PRKCQ PRKD1 PRKD2 PRKD3 PRKG1 PRKG2 PRKX PTK2 PTK2B PTK6 RAF1 RET RIOK1 RIOK2 RIOK3 RIPK1 RIPK2 RIPK4 ROCK1 ROCK2 ROS1 SBK1 SIK2 SIK3 SLK SRC SRMS SRPK1 SRPK2 SRPK3 STK10 STK11 STK16 STK17A STK17B STK24 STK25 STK26 STK3 STK32B STK32C STK33 STK35 STK36 STK38L STK39 SYK TAOK1 TAOK3 TBK1 TEC TEK TESK1 TGFBR1 TGFBR2 TIE1 TLK1 TLK2 TNIK TNK1 TNK2 TNNI3K TSSK1B TTK TXK TYRO3 ULK1 ULK2 ULK3 WEE1 WEE2 ZAP70

Column: ml200002a_si_002.xls-TAE684-Structure
Caption: ml200002a_si_002.xls
Genes (285): AAK1 ABL1 ABL2 ACVR1 ACVR1B ACVR2A ACVR2B ACVRL1 AKT1 AKT2 AKT3 ALK ANKK1 AURKA AURKB AURKC AXL BLK BMP2K BMPR1A BMPR1B BMPR2 BMX BRAF BRSK1 BRSK2 BTK CAMK1 CAMK1D CAMK1G CAMK2A CAMK2B CAMK2D CAMK2G CAMK4 CAMKK1 CAMKK2 CDC42BPA CDC42BPB CDC42BPG CDK11A CDK11B CDK14 CDK15 CDK16 CDK17 CDK18 CDK2 CDK3 CDK5 CDK7 CDK8 CDK9 CDKL2 CHEK1 CHEK2 CHUK CIT CLK1 CLK2 CLK3 CLK4 COQ8A COQ8B CSF1R CSK CSNK1A1L CSNK1D CSNK1E CSNK1G1 CSNK1G2 CSNK1G3 CSNK2A1 CSNK2A2 DAPK1 DAPK2 DAPK3 DCLK1 DCLK2 DCLK3 DDR1 DDR2 DMPK DYRK1B EGFR EIF2AK2 EPHA1 EPHA2 EPHA3 EPHA4 EPHA5 EPHA6 EPHA7 EPHA8 EPHB1 EPHB2 EPHB3 EPHB4 ERBB2 ERBB4 FER FES FGFR1 FGFR2 FGFR3 FGFR4 FGR FLT1 FLT3 FLT4 FRK FYN GAK GSK3A GSK3B HCK HIPK1 IGF1R IKBKB IKBKE INSR INSRR IRAK3 ITK KDR KIT LATS1 LATS2 LCK LIMK1 LIMK2 LTK LYN MAP2K1 MAP2K2 MAP2K3 MAP2K4 MAP2K6 MAP3K10 MAP3K11 MAP3K20 MAP3K3 MAP3K4 MAP3K5 MAP3K9 MAP4K1 MAP4K2 MAP4K3 MAP4K4 MAP4K5 MAPK1 MAPK10 MAPK15 MAPK3 MAPK7 MAPK8 MAPK9 MAPKAPK2 MAPKAPK5 MARK1 MARK2 MARK3 MARK4 MELK MERTK MET MINK1 MKNK1 MKNK2 MST1 MST1R MUSK MYLK MYLK2 MYLK4 MYO3A MYO3B NEK1 NEK2 NEK5 NEK6 NEK7 NEK9 NLK NTRK1 NTRK2 NTRK3 NUAK1 NUAK2 PAK1 PAK2 PAK3 PAK4 PAK6 PDGFRA PDGFRB PDPK1 PHKG1 PHKG2 PIK3C2B PIK3CA PIK3CB PIK3CD PIK3CG PIM1 PIM2 PIM3 PIP4K2B PIP5K1A PKMYT1 PKN1 PKN2 PLK1 PLK3 PLK4 PRKCD PRKCE PRKCH PRKCQ PRKD1 PRKD2 PRKD3 PRKG1 PRKG2 PRKX PTK2 PTK2B PTK6 RAF1 RET RIOK1 RIOK2 RIOK3 RIPK1 RIPK2 RIPK4 ROCK2 ROS1 SIK2 SLK SRC SRMS SRPK1 SRPK2 SRPK3 STK10 STK11 STK16 STK17A STK17B STK24 STK25 STK26 STK3 STK32B STK32C STK33 STK35 STK36 STK38L SYK TAOK1 TAOK3 TEC TEK TESK1 TGFBR1 TGFBR2 TIE1 TLK1 TLK2 TNIK TNK1 TNK2 TNNI3K TSSK1B TTK TXK TYRO3 ULK1 ULK2 ULK3 WEE1 WEE2 ZAP70
